Gene lists read by software from the paper's tables and supplementary files (Rummagene). Names were converted to human gene symbols, whatever the organism studied; row order is not kept.

Genes (27): LTF, NME6, KIF9, RTP3, CCR2, CCR5, MAP4, DHX30, CAMP, SMARCC1, PTPN23, CRIPTO, SETD2, ALS2CL, LRRC2, SCAP, NBEAL2, KLHL18, ZNF589, CCRL2, CDC25A, CCDC12, CSPG5, PRSS50, MYL3, PTH1R, TMIE
Column: srep25194.nxml--Gene
Caption: with the effects of somatic copy number and methylation being adjusted43. As shown in **Table 4**  Expression correlation between rs8180040 and flanking 1 Mb genesCCDC12NME6PTH1RCDC25ALTFMYL3LRRC2DHX30CAMPCCR2SMARCC1RTP3SETD2CCRL2KIF9NBEAL2TDGF1PRSS50NRADDPMAP4PTPN23KLHL18ALS2CLZNF589SCAPTMIECSPG5CCR5

Paper: PMC4848543
